Source: Rummagene, which extracts columns of genes from supplementary tables. Genes are given as human symbols even where the study used another organism, and not in the table's order.

Genes (5): SLC4A10, SLC4A4, SLC4A5, SLC4A7, SLC4A8
Column: elife-75871-supp1.docx-0-Gene_name
Caption: metastatic site of a lung adenocarcinoma, as positive controls. The use of specific primers (**Supplementary file 1**)  Primers for hBECs

Paper: PMC9173743
